Paper: PMC12112291
Source: Rummagene, which extracts columns of genes from supplementary tables. Genes are given as human symbols even where the study used another organism, and not in the table's order.

Column: ijms-26-04771.nxml-Table_5-Gene
Genes (18): BST2 CASP4 CD38 CD40 HLA-DMA HLA-DRB1 HLA-G IFI35 IFITM3 IFNAR2 IRF5 LAP3 LY6E MTHFD2 OGFR PSMB2 PTPN2 STAT2

Column: ijms-26-04771.nxml-Table_6-Gene
Genes (20): BST2 CASP4 HLA-G IFI44L IFIT1 IFITM3 LAP3 LY6E MX2 MYD88 NMI OAS2 OAS3 OGFR PARP14 RAPGEF6 RSAD2 SRI STAT2 UBE2L6
